Source: Rummagene, which extracts columns of genes from supplementary tables. Genes are given as human symbols even where the study used another organism, and not in the table's order.

Genes (591): ABCB9, ABCC5, ABCD4, ACADVL, ACOT8, ADAM15, ADCK5, ADGRB2, ADNP, AFMID, AIFM2, AK1, AKAP8L, ALAD, ALG13, ALG8, ALKBH6, ANK1, ANKRD10, ANKRD17, ANKRD36B, AP1G2, AP4E1, APRT, ARAP1, ARFGAP2, ARHGAP11A, ARHGAP33, ARID1B, ARL16, ARNT, ARRDC1, ASNS, ASNSD1, ATG16L2, ATG9A, ATP13A1, ATP13A2, ATRX, ATXN2L, AURKB, BACE1, BBS1, BBS4, BLM, BRAF, BRCA1, BRD1, BRD4, BRD8, BROX, BSDC1, BUD31, C1orf159, C21orf58, CAMTA2, CAP1, CARD8, CBARP, CBLL1, CBY1, CC2D1A, CCAR1, CCDC125, CCDC24, CCDC66, CCDC78, CCNB1, CCNE1, CCNJ, CD44, CD99, CDC27, CDH18, CDK10, CENPT, CEP131, CEP170B, CEP57L1, CEP70, CERS4, CHCHD6, CHD4, CHTF18, CIZ1, CLASP1, CLMN, CLN3, CNBP, COL5A1, COMMD4, COX11, COX6C, CPLANE1, CPSF6, CRYZL1, CSE1L, CTDSP2, CTNNB1, CTSA, CYB5R5, CYBC1, D2HGDH, DDX11, DDX39A, DDX3X, DDX41, DDX5, DDX55, DEF8, DEPDC5, DERA, DERL1, DESI2, DGKZ, DGUOK, DHCR7, DHPS, DHRS2, DHX38, DNAAF3, DNAJC25, DNASE1, DNMT1, DNPEP, DPH1, DRAP1, DRG2, DVL2, DYNC2H1, E2F5, EBP, ECHDC2, EDA2R, EEF1D, EFEMP1, EFNA1, EI24, EIF2A, EIF2B5, EIF4B, EIF4G1, EIF5, ELAC1, ELOVL1, ELP4, EMC9, EMSY, ENOSF1, EPS8L2, ERFE, ESYT1, ETAA1, ETFDH, ETNK2, EXOSC8, FAAH, FAM111A, FAM193B, FAM219B, FAM76B, FBXW10B, FBXW2, FCHSD1, FCSK, FKBP11, FKBP7, FOXRED1, FUBP1, FZD6, GABPB1, GALT, GART, GATD1, GCLC, GCOM1, GFUS, GGA2, GHDC, GIGYF2, GLCCI1, GMFB, GMIP, GORASP1, GPAA1, GPHRB, GPR108, GPSM2, GRINA, GSTM4, HAX1, HCFC1, HDAC10, HDAC8, HECTD1, HEXD, HINT2, HM13, HMG20B, HMGN1, HNRNPC, HOMER2, HRAS, HSD17B4, HSF4, HSPA9, IBTK, IDH3A, IFT172, ILK, ING4, INO80B, INPPL1, INTU, IPO4, ISG20, ITGB1BP1, JMJD1C, JMJD7-PLA2G4B, KANSL3, KAZN, KCNK7, KCTD15, KIF1B, KIF22, KIF23, KLC3, KLHL8, KMT5B, KRABD3, KRTCAP2, KRTCAP3, KSR1, LARGE2, LAT, LDHD, LETMD1, LLGL2, LMBR1L, LONP1, LRWD1, LSM7, LY6E, LYPLAL1, MAGI1, MAGIX, MAMDC4, MAN2A2, MAN2B1, MAN2C1, MANEAL, MAPK8, MARK3, MARVELD2, MCOLN1, MECOM, MED12, MED17, MED19, MED6, MEIS3, METTL15, METTL26, MGA, MGAT4B, MKNK2, MLH3, MLST8, MMS19, MNMIP1, MOK, MPDZ, MPPE1, MPV17, MROH1, MRPL11, MRPL55, MRPS11, MRPS2, MRPS33, MSH5, MSTO1, MTA1, MTERF4, MTFP1, MTRF1L, MUC1, MUTYH, MVD, MYL5, NACA, NAGK, NAP1L4, NAPRT, NAT9, NAXD, NDOR1, NDUFA3, NDUFS7, NDUFV1, NECAP1, NELFE, NEURL4, NFAT5, NFATC2, NFKBIA, NFRKB, NIF3L1, NME3, NOC2L, NOL8, NPHP3, NR1H2, NR2C1, NREP, NSD2, NSFL1C, NUP107, NUP214, NUP85, OAS1, OCEL1, OCIAD2, ODF2, OFD1, OSBPL2, OSBPL7, PABIR2, PABPC1L, PACSIN3, PAK1, PAM16, PATJ, PBLD, PBRM1, PCBP2, PCGF3, PDCD4, PDIA2, PDLIM7, PDPK1, PEAK1, PEX1, PEX5, PFKL, PFN2, PHB2, PHYKPL, PIGO, PIGQ, PIGT, PILRB, PIP5K1A, PITRM1, PKD1, PKMYT1, PKP4, PLAGL1, PLEKHA7, PLEKHG4, PLPBP, PLSCR3, PLXND1, PNISR, PNKP, PNPLA7, POLD2, POLG, PPARA, PPT1, PROM2, PRR13, PRR5-ARHGAP8, PSMC5, PSPH, PTOV1, PTPN11, PTPN2, PTPN6, PTPRF, PUM1, PUSL1, PXN, PYCR1, QARS1, RAB4A, RABGGTA, RAD23A, RAD9A, RANBP3, RASA1, RASSF8, RAVER1, RBBP8, RBM23, RBM39, RBM42, RC3H2, RCE1, REPS1, RETREG2, REXO1, RHBDF1, RHOT2, RIN1, RIOX2, RNASEH2B, RNF10, RNF167, RNF44, RPL15, RPL22L1, RPS15, RPS6KA3, RPS6KB1, RPS6KB2, RPS7, RSL1D1, RTCA, RTEL1, RUSC1, RWDD4, SAAL1, SAP130, SAP30BP, SBNO1, SCAP, SCARF2, SCYL3, SDF4, SEC16A, SEL1L, SELENBP1, SENP6, SEPTIN7, SETD6, SF1, SH2B1, SH3BP2, SHISA5, SIDT1, SIK3, SIRT3, SIRT7, SKIC8, SLC11A2, SLC15A4, SLC19A2, SLC25A10, SLC25A13, SLC25A29, SLC25A39, SLC25A43, SLC2A11, SLC35A5, SLC35B1, SLC52A2, SLC7A6, SMAD7, SMARCA4, SMC4, SMNDC1, SMTN, SMUG1, SNRPB, SNX1, SP100, SPAG9, SPCS2, SPDL1, SPG7, SPIN1, SPNS1, SPOPL, SRA1, SRPK1, SRRM1, SRRT, SRSF10, SRSF5, ST3GAL5, ST6GALNAC4, ST6GALNAC6, STARD3, STAT3, STK32C, STK40, STRADA, STRADB, STX4, STXBP4, SUGP1, SULF2, SURF4, SYBU, SYNE2, SYT3, TAF6, TANGO2, TANK, TARBP2, TARDBP, TARS1, TBC1D17, TCEAL4, TCF25, TECR, TELO2, TFDP1, TFIP11, THADA, THBS3, THOC1, THOC2, TJP3, TM7SF2, TM7SF3, TMBIM6, TMCO6, TMEM116, TMEM127, TMEM131L, TMEM175, TMEM185A, TMEM41B, TMEM63B, TMEM94, TNFRSF25, TNPO1, TOP3B, TRA2B, TRAP1, TRAPPC14, TRAPPC3, TRAPPC8, TREX2, TRIM37, TRIP12, TRMT10B, TROAP, TSPAN5, TTC39A, TTC6, TTPAL, TUBGCP5, TUT4, UBQLN4, UBR4, ULK2, UNC50, USP10, USP37, USP39, UXS1, VDAC1, VMP1, VPS35L, VPS37A, WASHC2C, WDR45, WDR45B, WDR83, WFS1, XRCC1, XRN1, XYLT2, ZBTB17, ZBTB35, ZC3H13, ZC3H14, ZCWPW1, ZDHHC6, ZFYVE1, ZMYM4, ZNF133, ZNF140, ZNF142, ZNF195, ZNF212, ZNF24, ZNF317, ZNF326, ZNF468, ZNF512, ZNF607, ZNF618, ZNF692, ZNF839, ZSCAN2, ZSWIM8, ZUP1
Column: can-25-4971_table_s6_suppst6.xlsx-MCF7-A3SS_MATS_JC-GeneID

Genes (506): ABCB8, ABI2, ACAA1, ACAA2, ACOX1, ACSF2, ACTMAP, ACY1, ADAMTS19, ADCY6, ADGRF4, AFAP1L2, AFDN, AKAP8L, ALG9, ALMS1, AMDHD2, AMZ2, ANAPC11, ANKHD1-EIF4EBP3, ANKRD42, ANKZF1, AP1G1, AP1G2, AP4M1, APRT, ARHGAP19, ARHGAP27, ARHGEF5, ARIH2, ARMC10, ARMCX2, ASAH1, ASAP3, ASCC2, ASIC1, ASPSCR1, ATOSA, ATP2C1, ATP6AP1, ATXN2, ATXN2L, AUP1, BABAM1, BACC1, BANP, BCL2L1, BCL3, BICD1, BKGD, BLVRB, BRCA1, BRF1, BRWD1, BSCL2, BUD23, BZW1, C15orf40, C18orf54, C19orf47, CABYR, CAMK2G, CANX, CARD8, CARF, CARS1, CCDC191, CCNDBP1, CD151, CDK10, CDK11B, CDK18, CDK5RAP3, CDK7, CDT1, CENPK, CENPX, CERS2, CES2, CFAP410, CGRRF1, CHCHD7, CHD3, CHD4, CHMP1A, CHMP4A, CHTF18, CLASRP, CLCN6, CLEC16A, CLN3, CLN6, CLPTM1, CLPX, CNBP, CNN2, CNOT8, COBLL1, CPM, CPNE1, CSPP1, CTC1, CTDSP2, CTNND1, CTSL, DAG1, DAP3, DCAF11, DCUN1D4, DEPDC5, DET1, DHDDS, DHRS2, DHX29, DMPK, DPH1, DPP7, DPY30, DRC9, DRG2, DSN1, DUS1L, DUS4L, ECSIT, EEF1D, EHMT2, EIF2B5, EIF3F, EIF4B, EIF4G2, ELAC2, ELF3, ELMOD3, ELOVL7, EME1, ENY2, EPS15L1, ERBIN, ESPN, ESYT3, EXOC3, EZH2, FAAP100, FANCA, FASTK, FASTKD4, FBLIM1, FBXL19, FBXO44, FBXW2, FCSK, FDXR, FGFR1, FGFR4, FLAD1, FLOT2, FNTA, FOXP1, FPGT, FUZ, GAA, GALT, GAPVD1, GEMIN2, GEMIN8, GET1, GGA3, GOLGA1, GORASP1, GOSR2, GPN3, GPRASP3, GRK2, GSTCD, GSTZ1, GTF3C1, HAUS1, HDAC6, HDLBP, HEMK1, HIPK1, HMGN1, HMGN3, HNRNPC, HNRNPH1, HOOK2, HP1BP3, HSD17B10, HSF1, HTRA2, HYOU1, IDH3B, IDUA, IFT22, IL17RC, ILKAP, IMMT, IMP4, ING4, INIP, INTS1, INTS14, INTS4, IPO4, IQCB1, IRF3, ISYNA1, ITFG2, ITGB4, JPT2, KDM5B, KLF7, KLHDC4, KMT2D, L3MBTL1, LARP1, LARS1, LETMD1, LIAS, LIG1, LMBR1L, LMBRD1, LPIN3, LRCH3, LSM5, LSS, LTBP1, MALT1, MAPK12, MARS1, MATCAP1, MATR3, MDM2, MECR, MED12, MED22, MFF, MGA, MGAT4B, MIB2, MIGA1, MIGA2, MKNK1, MLXIPL, MPI, MRPL21, MRPL24, MRPL9, MRPS11, MSTO1, MTRF1L, MTX1, MUTYH, MYO18A, NAA10, NADK, NADSYN1, NBPF3, NCBP3, NCOR2, NDUFAF7, NDUFV1, NECAB3, NECAP1, NEIL2, NELFCD, NEURL4, NFAT5, NFATC4, NFIB, NIT1, NKAPD1, NME6, NOL8, NPLOC4, NPRL2, NSD2, NT5C, NUBP2, NUCB2, NUDT12, NUDT16L1, NUP62, NVL, OBSL1, OGFOD1, OS9, OTUD5, P4HTM, PABPC1, PABPC4, PACRGL, PACS2, PAN2, PARL, PARPBP, PBX4, PCBP3, PCID2, PCNX4, PDZD4, PEX10, PGAP3, PHGDH, PHPT1, PIDD1, PIGH, PIGT, PKMYT1, PLD3, PLOD3, PLPP5, PLXNB1, PML, POGLUT1, POLD1, POLD3, POLL, POLR2J3, POLR3H, PPIA, PPP1CC, PPP4R3A, PRC1, PRDX1, PRKCSH, PRKD2, PRKRA, PRRG2, PRRT2, PSMA4, PSMA7, PSMD6, PTPN18, PUS7, PVR, PYROXD2, QTRT1, RAB17, RABGGTA, RABGGTB, RAD51AP1, RAD52, RALGAPA1, RCC1, RCHY1, RECQL4, REX1BD, RFX5, RMND1, RMP24, RNF123, RNF146, RNF170, RNF25, RNF31, ROGDI, RPAIN, RPL10A, RPL12, RPL13A, RPL35A, RPL7L1, RPP21, RPS6KB2, RRBP1, RREB1, SCARB1, SCN8A, SEC14L2, SEC23B, SEC61G, SELENBP1, SERPINA5, SFSWAP, SGO1, SH3YL1, SHKBP1, SHPRH, SKIL, SKP1, SLC12A7, SLC25A37, SLC25A38, SLC25A39, SLC2A6, SLC33A1, SLC37A4, SLC39A11, SLC6A9, SLC7A6, SLU7, SMARCC2, SMARCE1, SMUG1, SNX11, SORBS3, SP2, SPG7, SPINT1, SRRM1, SRSF1, SRSF5, SS18L1, SSH3, SSNA1, SSR3, SYNJ2, SYTL2, TACC1, TAF15, TAF1C, TANC1, TANGO2, TATDN1, TBCD, TBL2, TCEAL1, TCF7L2, TCTN1, TECPR1, THAP5, THNSL1, TIMM50, TLE3, TMCO6, TMEM126B, TMEM134, TMEM175, TMEM208, TMEM231, TMEM254, TMEM68, TMEM9, TMTC3, TP53I13, TPM1, TPP1, TPRKB, TRIM7, TRMT2B, TRNT1, TROAP, TRPM7, TSC2, TSN, TSPAN4, TSTD2, TTC23, TTLL3, TVP23C, TXNRD1, UBAP2L, UBE2D4, UBE2T, UBE2V1, UBE4A, UBQLN1, UFD1, UIMC1, ULK3, UPK2, UPP1, USP32, USP4, VEGFA, VMO1, WBP1, WDR26, WDR45, WDR47, WDR53, WDR83, WIPI2, WTAP, XPO1, XPOT, YBX3, YIPF3, YPEL1, YPEL5, ZC3H18, ZCCHC17, ZFAND2B, ZFYVE19, ZKSCAN8, ZMYM1, ZNF148, ZNF180, ZNF202, ZNF302, ZNF37A, ZNF398, ZNF410, ZNF418, ZNF596, ZNF641, ZNF652, ZNF692, ZNF740, ZNF791, ZNF821, ZNG1E, ZNHIT1, ZSCAN25, ZSCAN5A
Column: can-25-4971_table_s6_suppst6.xlsx-MCF7-A5SS_MATS_JC-GeneID

Genes (507): ABCB8, ABI2, ACAA1, ACAA2, ACOX1, ACSF2, ACTMAP, ACY1, ADAMTS19, ADCY6, ADGRF4, AFAP1L2, AFDN, AKAP8L, ALG9, ALMS1, AMDHD2, AMZ2, ANAPC11, ANKHD1-EIF4EBP3, ANKRD42, ANKZF1, AP1G1, AP1G2, AP4M1, APRT, ARHGAP19, ARHGAP27, ARHGEF5, ARIH2, ARMC10, ARMCX2, ARMCX5-GPRASP2, ASAH1, ASAP3, ASCC2, ASIC1, ASPSCR1, ATOSA, ATP2C1, ATP6AP1, ATXN2, ATXN2L, AUP1, BABAM1, BACC1, BANP, BCL2L1, BCL3, BICD1, BKGD, BLVRB, BOLA2-SMG1P6, BRCA1, BRF1, BRWD1, BSCL2, BUD23, BZW1, C15orf40, C18orf54, C19orf47, CABYR, CAMK2G, CANX, CARD8, CARF, CARS1, CCDC191, CCNDBP1, CD151, CDK10, CDK11B, CDK18, CDK5RAP3, CDK7, CDT1, CENPK, CENPX, CERS2, CES2, CFAP410, CGRRF1, CHCHD7, CHD3, CHD4, CHMP1A, CHMP4A, CHTF18, CLASRP, CLCN6, CLEC16A, CLN3, CLN6, CLPTM1, CLPX, CNBP, CNN2, CNOT8, COBLL1, CPM, CPNE1, CSPP1, CTC1, CTDSP2, CTNND1, CTSL, DAG1, DAP3, DCAF11, DCUN1D4, DEPDC5, DET1, DHDDS, DHRS2, DHX29, DMPK, DPH1, DPP7, DPY30, DRC9, DRG2, DSN1, DUS1L, DUS4L, ECSIT, EEF1D, EHMT2, EIF2B5, EIF3F, EIF4B, EIF4G2, ELAC2, ELF3, ELMOD3, ELOVL7, EME1, ENY2, EPS15L1, ERBIN, ESPN, ESYT3, EXOC3, EZH2, FAAP100, FANCA, FASTK, FASTKD4, FBLIM1, FBXL19, FBXO44, FBXW2, FCSK, FDXR, FGFR1, FGFR4, FLAD1, FLOT2, FNTA, FOXP1, FPGT, FUZ, GAA, GALT, GAPVD1, GEMIN2, GEMIN8, GET1, GGA3, GOLGA1, GORASP1, GOSR2, GPN3, GPRASP3, GRK2, GSTCD, GSTZ1, GTF3C1, HAUS1, HDAC6, HDLBP, HEMK1, HIPK1, HMGN1, HMGN3, HNRNPC, HNRNPH1, HOOK2, HP1BP3, HSD17B10, HSF1, HTRA2, HYOU1, IDH3B, IDUA, IFT22, IL17RC, ILKAP, IMMT, IMP4, ING4, INIP, INTS1, INTS14, INTS4, IPO4, IQCB1, IRF3, ISYNA1, ITFG2, ITGB4, JPT2, KDM5B, KLF7, KLHDC4, KMT2D, L3MBTL1, LARP1, LARS1, LETMD1, LIAS, LIG1, LMBR1L, LMBRD1, LPIN3, LRCH3, LSM5, LSS, LTBP1, MALT1, MAPK12, MATCAP1, MATR3, MDM2, MECR, MED12, MED22, MFF, MGA, MGAT4B, MIB2, MIGA1, MIGA2, MKNK1, MLXIPL, MPI, MRPL21, MRPL24, MRPL9, MRPS11, MSTO1, MTRF1L, MTX1, MUTYH, MYO18A, NAA10, NADK, NADSYN1, NBPF3, NCBP3, NCOR2, NDUFAF7, NDUFV1, NECAB3, NECAP1, NEIL2, NELFCD, NEURL4, NFAT5, NFATC4, NFIB, NIT1, NKAPD1, NME6, NOL8, NPLOC4, NPRL2, NSD2, NT5C, NUBP2, NUCB2, NUDT12, NUDT16L1, NUP62, NVL, OBSL1, OGFOD1, OS9, OTUD5, P4HTM, PABPC1, PABPC4, PACRGL, PACS2, PAN2, PARL, PARPBP, PBX4, PCBP3, PCID2, PCNX4, PDZD4, PEX10, PGAP3, PHGDH, PHPT1, PIDD1, PIGH, PIGT, PKMYT1, PLD3, PLOD3, PLPP5, PLXNB1, PML, POGLUT1, POLD1, POLD3, POLL, POLR2J3, POLR3H, PPIA, PPP1CC, PPP4R3A, PRC1, PRDX1, PRKCSH, PRKD2, PRKRA, PRRG2, PRRT2, PSMA4, PSMA7, PSMD6, PTPN18, PUS7, PVR, PYROXD2, QTRT1, RAB17, RABGGTA, RABGGTB, RAD51AP1, RAD52, RALGAPA1, RCC1, RCHY1, RECQL4, REX1BD, RFX5, RMND1, RMP24, RNF123, RNF146, RNF170, RNF25, RNF31, ROGDI, RPAIN, RPL10A, RPL12, RPL13A, RPL35A, RPL7L1, RPP21, RPS6KB2, RRBP1, RREB1, SCARB1, SCN8A, SEC14L2, SEC23B, SEC61G, SELENBP1, SERPINA5, SFSWAP, SGO1, SH3YL1, SHKBP1, SHPRH, SKIL, SKP1, SLC12A7, SLC25A37, SLC25A38, SLC25A39, SLC2A6, SLC33A1, SLC37A4, SLC39A11, SLC6A9, SLC7A6, SLU7, SMARCC2, SMARCE1, SMUG1, SNX11, SORBS3, SP2, SPG7, SPINT1, SRRM1, SRSF1, SRSF5, SS18L1, SSH3, SSNA1, SSR3, SYNJ2, SYTL2, TACC1, TAF15, TAF1C, TANC1, TANGO2, TATDN1, TBCD, TBL2, TCEAL1, TCF7L2, TCTN1, TECPR1, THAP5, THNSL1, TIMM50, TLE3, TMCO6, TMEM126B, TMEM134, TMEM175, TMEM208, TMEM231, TMEM254, TMEM68, TMEM9, TMTC3, TP53I13, TPM1, TPP1, TPRKB, TRIM7, TRMT2B, TRNT1, TROAP, TRPM7, TSC2, TSN, TSPAN4, TSTD2, TTC23, TTLL3, TVP23C, TXNRD1, UBAP2L, UBE2D4, UBE2T, UBE2V1, UBE4A, UBQLN1, UFD1, UIMC1, ULK3, UPK2, UPP1, USP32, USP4, VEGFA, VMO1, WBP1, WDR26, WDR45, WDR47, WDR53, WDR83, WIPI2, WTAP, XPO1, XPOT, YBX3, YIPF3, YPEL1, YPEL5, ZC3H18, ZCCHC17, ZFAND2B, ZFYVE19, ZKSCAN8, ZMYM1, ZNF148, ZNF180, ZNF202, ZNF302, ZNF37A, ZNF398, ZNF410, ZNF418, ZNF596, ZNF641, ZNF652, ZNF692, ZNF740, ZNF791, ZNF821, ZNG1E, ZNHIT1, ZSCAN25, ZSCAN5A
Column: can-25-4971_table_s6_suppst6.xlsx-MCF7-A5SS_MATS_JC-geneSymbol

Genes (424): ABCC1, ABCC5, ABHD14A-ACY1, ABI1, ACAD10, ACER3, ACSL1, ACTN4, ADAM11, ADAM15, ADAM32, ADCK1, ADCY6, ADGRB2, AFMID, AGAP4, AHRR, AKAP13, ALG3, ALG6, ALKBH1, ALKBH3, ANKRD26, ANKRD27, ANKRD36, ANKRD39, ANKS3, ANKS6, ANP32E, ANXA2, ANXA5, AP1G1, AP2M1, APH1A, ARHGEF17, ARL1, ARMC10, ARPP19, ASCC2, ATG13, ATL3, ATP2A3, ATP7A, ATP7B, ATXN2, BCAS1, BCAS3, BMAL1, BMP5, BPTF, BRCA1, BRD8, BRINP3, BSDC1, CADPS2, CAMTA2, CANT1, CBY1, CCM2, CD164, CD8A, CDKL3, CEP164, CEP57, CES2, CFAP44, CHEK2, CLN3, CMC1, CNOT2, COA1, COL5A1, CPSF7, CRTC2, CTC1, DAP3, DARS2, DBT, DCP1A, DCTN2, DDX46, DELE1, DENND2B, DENND2C, DHTKD1, DMKN, DMXL1, DNM2, DOP1B, DPM1, DPY19L4, DSCAM, DTX2, ECE1, EEF1D, EFL1, EIF4G1, ELL3, ELMO3, ELOVL2, ELP2, ENPP1, ENSA, EPB41, ERCC1, ERMARD, ESRP1, EXOC6, EXOC7, EXOG, EXOSC7, FAM149B1, FAM169A, FAM177A1, FARP2, FBRSL1, FBXL2, FBXW8, FDPS, FGFR1, FLAD1, FLNA, FNTA, FRMD5, FRS2, FUS, FXYD3, FZD6, GAK, GBA1, GCDH, GET1, GIGYF2, GIPC1, GIT2, GOLGA3, GPATCH8, GREB1, GRIP1, GRN, GSN, GSTZ1, GUK1, HACD1, HACE1, HACL1, HAUS4, HDAC10, HECTD1, HERC4, HFE, HMGN1, HMGN2, HMGN3, HNRNPC, HNRNPF, HNRNPUL1, HROB, HSD3B7, HSF1, ICMT, IL11RA, ILF3, ILKAP, IMPDH2, INPP4B, INPP5F, INPP5K, INPPL1, INTS13, IQCE, ITFG2, ITGB3BP, JADE1, JAG2, KAT14, KIAA1191, KIF27, KPNA5, KRABD5, LAMA5, LCA5L, LDLR, LLGL2, LMBR1L, LMF2, LMTK2, LRWD1, LSM14B, LSR, MAPK9, MAPKAP1, MARCHF6, MARF1, MARK2, MB, MBIP, MBTD1, MBTPS1, MCCC1, MDM2, MEGF6, METTL22, METTL2A, MFSD8, MLPH, MMAB, MOK, MPDU1, MPHOSPH9, MPV17, MRPL21, MRPL48, MRPS18A, MSI2, MTCH2, MTDH, MTHFD1L, MUC1, MYO5C, MYO9B, NAALADL2, NAE1, NAP1L1, NARF, NAXD, NBN, NBPF9, NCOA7, NDE1, NDUFS8, NEDD1, NELFCD, NET1, NFAT5, NFE2L1, NFIB, NHSL3, NIPA1, NKTR, NPIPB2, NPRL3, NR2C1, NUMA1, NUMB, NUP54, NUP58, NUSAP1, OCIAD1, ODF2, OPA1, P2RX2, PABIR2, PABPN1L, PACSIN3, PARPBP, PAX5, PCNX1, PCP4, PCYT1A, PDCL, PDS5A, PDXDC1, PFDN4, PGAP2, PICALM, PIGO, PILRB, PKM, PLEKHA6, PLSCR1, PMF1-BGLAP, POP5, PPP1R12A, PPP2R5C, PPP6R3, PROM2, PRP4K, PRPF3, PRUNE1, PSG4, PSMA4, PTAR1, PTCD2, PTK2, PUS7L, RAB5IF, RABEPK, RAD51AP1, RAD51C, RALB, RANBP10, RANBP17, RAP1B, RBBP8, RBL1, RBM39, RET, RING1, ROBO1, RPL10A, RPS19, RPS6KB1, SAMD11, SAP30BP, SCAF11, SCMH1, SDHAF2, SERAC1, SERINC5, SF3B2, SGPL1, SH3BP4, SH3D19, SIN3B, SIPA1L3, SLC16A14, SLC16A6, SLC25A13, SLC25A19, SLC25A35, SLC25A39, SLC29A2, SLC2A11, SLC35D2, SLC35H1, SLC38A9, SLC39A14, SLC44A2, SLC47A1, SLC66A2, SLC66A3, SLC6A14, SLC7A2, SLC9D1, SMARCA4, SMCHD1, SNAP23, SOAT1, SP3, SPATS2, SPIN1, SPOPL, SPTLC1, SRCIN1, SRSF6, SSBP3, ST3GAL3, STRADA, SULF2, SUPT20H, SYNCRIP, SYTL2, SYTL5, SZT2, TARBP1, TASP1, TESK2, TEX14, TFRC, THRB, TIA1, TIMM50, TIMP1, TMC4, TMEM116, TMEM126B, TMEM143, TMEM161B, TMEM181, TMEM234, TMEM25, TMEM260, TMEM44, TMEM87A, TOLLIP, TOP3A, TOP6BL, TPD52L2, TPTE, TRAF3, TRAFD1, TRAPPC8, TRIM16, TRIM37, TRMT61B, TROAP, TRPM4, TSC22D4, TSEN2, TSN, TTC23, TTC3, TUBGCP4, TUT4, TYMS, UBAP2L, UBTF, UQCC1, UQCRH, USP32, UXS1, VEGFA, VEGFB, VPS26A, VRK3, WDR19, WDSUB1, XPO4, XPO6, YAF2, ZC3H7B, ZCWPW1, ZDHHC4, ZGRF1, ZMYM2, ZMYND8, ZNF174, ZNF467, ZNG1B, ZRANB3, ZSWIM4, ZUP1, ZZZ3
Column: can-25-4971_table_s6_suppst6.xlsx-MCF7-MXE_MATS_JC-GeneID

Genes (643): AAAS, AACS, AAMP, ABCB8, ABCC8, ABCD4, ABCF3, ABHD16A, ABTB1, ACAA1, ACAD11, ACADVL, ACTR1B, ACVR2B, ACY1, ADCY6, ADGRB2, AGER, AKAP8L, AKNA, AKT1, ALAD, ALDH3A2, ALKBH2, ALKBH6, ALS2CL, AMT, ANAPC5, ANKRD13B, ANKZF1, ANO9, AP1G2, AP3D1, APC2, APEX1, AQR, ARFGAP1, ARFRP1, ARGLU1, ARHGAP27, ARHGAP33, ARHGEF1, ARHGEF16, ARHGEF4, ARHGEF40, ARL16, ARL2, ARL8A, ARRDC1, ASXL1, ATF4, ATG13, ATG16L2, ATOSB, ATP13A1, ATP13A2, ATP5F1D, ATP5MC1, ATXN2L, B2M, B4GALT3, B9D1, BAIAP3, BAP1, BAX, BBS1, BCKDK, BCL3, BEST1, BICDL2, BPHL, BRAT1, BRF1, BRMS1, BTBD3, BTNL9, BUD23, C14orf93, CAD, CALCOCO1, CANT1, CAPN12, CAPRIN2, CARM1, CARMIL3, CARS2, CATSPER2, CC2D1B, CCDC125, CCDC159, CCDC183, CCDC24, CCDC28B, CCNK, CCNL2, CDC37, CDC40, CDC45, CDCA3, CDCA5, CDIPT, CDK11A, CELSR2, CENPX, CEP131, CEP192, CERS2, CFAP69, CHAC1, CHD2, CHD8, CHID1, CHKB, CIRBP, CKB, CLIC3, CLK3, CLN3, CLTCL1, COL9A3, COMMD3, COMTD1, COX4I1, CPSF1, CPSF7, CRACR2B, CREBZF, CSK, CSRP1, CTC1, CTDNEP1, CTNNB1, CTPS1, CTSA, CUEDC1, CUTA, CYB5R1, CYP27B1, CYP51A1, DALRD3, DAXX, DCTN1, DDAH2, DDIT3, DDX11, DDX39A, DDX3X, DDX47, DDX5, DDX51, DDX52, DECR2, DEDD, DENND4C, DET1, DGAT1, DGKA, DHRS1, DHRS13, DLG1, DLG4, DMKN, DOCK8, DPH1, DPP7, DRC3, DRG2, DUS1L, DVL2, DVL3, DXO, DYNC1I2, DYNC1LI1, DYNC2H1, DYRK1B, DZIP3, ECSIT, EDC4, EEF1D, EEF2KMT, EIF2B5, EIF3B, EIF3G, EIF4A1, EIF4G2, EIF5, ELAC2, EME1, EML3, ENDOV, ENOSF1, ENTREP1, EOGT, EPCAM, EPHA1, EPN2, EPS8L1, EPS8L2, ERBB3, ERCC2, ESPN, ESYT1, ETHE1, EWSR1, EXOSC8, FAM219B, FARSA, FASTK, FBXL6, FBXW7, FCSK, FLAD1, FLII, FSCN2, FTSJ3, FUS, FXR1, FXYD3, GALT, GET1, GFUS, GGA3, GGNBP2, GPAT4, GPS1, GPS2, GRHL1, GRIN2C, GRINA, GRSF1, GTPBP3, GTPBP4, GUK1, HADH, HARS2, HAX1, HDAC10, HDAC7, HDGF, HECTD3, HEMK1, HLA-DMA, HMG20B, HMGN2, HNRNPC, HNRNPM, HNRNPU, HSF1, HSF4, HTRA2, IBTK, IDH3B, IFRD2, IFT122, IFT140, IFT22, IL11RA, IL17RB, ILF2, ILF3, ILK, ILKAP, IMP4, IMPDH2, ING4, IPO4, IRF3, IRF7, ISCU, ITFG2, ITGA3, IZUMO4, JMJD7-PLA2G4B, JMJD8, JUP, KAT6B, KCNK7, KDM3A, KIF12, KIF22, KIZ, KRIT1, KRTCAP2, L3MBTL1, L3MBTL2, LAMB2, LAMP1, LARGE2, LIME1, LIN37, LLGL1, LLGL2, LMLN, LOC102724159, LRRC57, LSS, LUC7L, MAEA, MAF1, MAGED2, MAGIX, MAGOHB, MAMDC4, MAN2C1, MAP2K2, MAP4K2, MAPK8IP3, MARF1, MARS1, MAT2A, MBD1, MBNL2, MCM10, MCRS1, MDP1, MED12, MED13L, MED17, MED25, MEGF6, METTL17, MFF, MFN1, MKNK2, MLST8, MLX, MMAB, MMS19, MMS22L, MOK, MPDU1, MPDZ, MPHOSPH8, MPPE1, MRPL20, MRPL55, MRPS7, MSL3, MST1, MSTO1, MTA1, MTA2, MTF2, MTMR11, MTO1, MUS81, MUTYH, MVD, MXD3, MYBBP1A, MYO9B, NACA, NADSYN1, NAGK, NAPRT, NARS1, NAT9, NBEAL2, NBPF26, NBPF9, NCAPD2, NDRG4, NDUFA10, NDUFB10, NDUFS7, NECAB3, NECAP1, NELFCD, NELFE, NFE2L1, NFKBIA, NFKBID, NISCH, NIT2, NKIRAS2, NME3, NOL8, NOP56, NPHP3, NPIPA1, NPRL2, NRBP2, NUBP2, NUDT17, NUDT22, NUDT8, NUMA1, NUP62, OGFOD2, OPLAH, OS9, P3H1, P4HTM, PABPC1, PCBP4, PCDHA13, PCSK4, PCYT1A, PDPR, PEX1, PFAS, PFKL, PHKG2, PHPT1, PIAS3, PIDD1, PIGH, PIGT, PIH1D1, PILRB, PKD1, PKD2, PKP3, PLEKHG3, PLEKHG4, PLPBP, PLPP5, PLSCR1, PLXNB3, PNISR, PNKP, POFUT2, POLG, POLK, POLR1C, POLR2I, POMGNT1, PPFIBP2, PPIL2, PPP2R1B, PPP2R2A, PRC1, PRPF39, PRPF40B, PRRC2A, PRRT3, PSMC3IP, PSMC4, PSMC5, PSMD11, PSMD13, PSME2, PTBP1, PTMA, PTPN21, PTPN6, PYCR1, QTRT1, RAB4B, RABGGTA, RASAL1, RBCK1, RBM25, RBM39, RBM5, RBM8A, RCHY1, RETREG2, REX1BD, RFNG, RGP1, RHBDF2, RHOT2, RLIG1, RMND5B, RNF167, RNF181, RNF207, RNPEPL1, RPAIN, RPL10A, RPL12, RPL13A, RPL17, RPL28, RPLP0, RPP21, RPP30, RPS15, RPS17, RPS2, RPS21, RPS24, RPS3, RPS6KB2, RPS6KL1, RSKR, RSRP1, RUNDC3A, RUSC1, SAP30BP, SASS6, SCARB1, SCART1, SDK1, SEC14L2, SEC23A, SEC24C, SELENBP1, SEMA3B, SEMA4B, SEPTIN3, SEPTIN5, SFT2D1, SHISA5, SHMT2, SIGMAR1, SIRT7, SKIL, SLC10A3, SLC16A3, SLC25A3, SLC25A37, SLC2A11, SLC35A5, SLC3A2, SLC6A9, SLC7A6, SLC9A6, SMARCB1, SMARCC2, SMARCE1, SNX15, SNX16, SNX21, SPAG4, SPAG5, SPEG, SPG7, SPHK1, SPINT2, SPMIP5, SPOCD1, SRA1, SREBF1, SRRM1, SRSF4, SRSF5, SSBP4, SSH3, ST3GAL1, STARD5, STAT5B, STING1, STK16, STRADA, STX18, STX4, SUGP2, SULF2, TACO1, TAF1C, TAF6, TAF9B, TAMM41, TARDBP, TATDN1, TBC1D10A, TBK1, TBL3, TCEA2, TCF3, TECR, TERF2, THADA, THAP7, THBS1, THOC1, THOC5, TIAL1, TJAP1, TJP2, TKFC, TMEM147, TMEM150A, TMEM208, TMTC4, TOP3B, TP53, TPP1, TPR, TRIM45, TRMT2B, TRNAU1AP, TROAP, TRPM7, TRPT1, TSC1, TSC2, TSLIG3C, TTC19, TTC23, TUBB6, U2AF1L4, UBE2T, UBQLN1, UBXN1, UHMK1, UNC45A, UNC93B1, UQCRC1, USE1, USF2, USP11, USP16, USP20, VAMP1, VCP, VDAC2, VPS28, VPS37A, WAC, WDR45, WDR46, WDR6, WDR90, WDR97, WHR1, WRAP53, XAB2, XBP1, XPO1, XPOT, XRCC1, YBX3, YDJC, YIF1A, YIF1B, YWHAB, ZBTB35, ZC3H14, ZFAND1, ZFAND2B, ZFYVE19, ZGPAT, ZMYM2, ZMYM5, ZNF12, ZNF226, ZNF446, ZNF76, ZSCAN2, ZSWIM8
Column: can-25-4971_table_s6_suppst6.xlsx-MCF7-RI_MATS_JC-GeneID

Genes (354): ABCA2, ABCB9, ABLIM1, ABLIM2, ACADVL, ADAM17, ADGRG1, AGPAT3, AGTPBP1, AHDC1, AKAP8L, ALG12, ANAPC15, ANKHD1, AP4E1, APLP1, APTX, ARHGEF1, ASAH1, ASNS, ATG16L2, ATG4C, ATP7B, AUP1, BAZ2A, BCAM, BEX3, BIRC5, BSCL2, BTN3A3, CACNA2D2, CAMK2D, CAMTA2, CAPRIN2, CARD8, CARS1, CASP4, CBARP, CCDC24, CCDC78, CCNL2, CCS, CDADC1, CDC27, CDC37, CDK10, CDKN3, CENPL, CENPM, CEP70, CERT1, CFAP410, CHTF18, CIZ1, CLASRP, CLMB, CLSPN, CNDP2, CNOT3, COX11, CRBN, CRYZL1, CTC1, CTDNEP1, CTNND1, CTSA, CUZD1, CYB5R1, DCAF4, DDX39B, DDX55, DEF8, DFFB, DHX29, DIS3L, DNAJC10, DOCK7, DRAP1, DTWD1, DTX2, DTX3, EFHC1, EFNA1, EHMT1, EIF2B5, ELAPOR1, ELF2, EME1, ENDOV, ENO1, ENTPD2, ENTPD6, ENTREP3, EPN2, EPS8L2, ERGIC1, ESRRA, ESYT1, EXD3, EXOSC8, FASTK, FDXR, FECH, FKBP11, FOXP4, FOXRED1, FUBP1, FUT3, FYRD1, G6PD, GIGYF2, GLI4, GLS2, GNAS, GOSR2, GPHRB, GSDMD, GUK1, HARS2, HCFC1, HM13, HMBOX1, HMGN1, HNRNPC, HNRNPH1, HNRNPUL1, HOMER2, IDH3G, IFT80, IL17RC, IL17RE, IMPA1, ING4, INTS13, INTS7, IRAK1, ISYNA1, ITGB1BP1, KAT5, KDM1B, KIF18B, KIF22, KLC1, KLHDC4, KMO, KMT2A, KRT7, L3MBTL1, LETMD1, LIPE, LLGL2, LUC7L3, LYPLA1, MAN2C1, MAP7D1, MARK2, MECR, MED24, METTL8, MFSD8, MGA, MGAT4B, MIB2, MIGA2, MLPH, MLST8, MOK, MORF4L2, MRPL37, MRPS22, MSI2, MSTO1, MTFP1, MTO1, MYO15B, NAB1, NABP1, NAGK, NAT9, NCKIPSD, NCOA1, NDUFA3, NEURL4, NFE2L1, NME3, NPAS1, NPAS2, NPEPPS, NPNT, NSD2, NUDT5, OCEL1, PABPC1L, PAM, PARPBP, PCBP4, PCMTD2, PDCD11, PDCD2, PDIA5, PDSS1, PFN2, PHTF1, PIH1D1, PILRB, PISD, PKMYT1, PKP4, PLA2G6, PLCD4, PLD3, PLEKHG2, PLEKHM2, PLXDC1, PMM1, PNPLA7, POLD1, POLD2, POLG, POMT2, POP4, PPIP5K1, PPME1, PPP1R9B, PPP6R3, PQBP1, PRMT7, PRR13, PSD4, PSMD1, PSRC1, PTBP2, PXN, QARS1, QKI, RABL2B, RAD54B, RALGAPA1, RBM42, REXO5, RGL3, RHBDF1, RHBDF2, RHOT2, RHPN1, RNF25, RPL22L1, RPL9, RPLP0, RPS15, RRP7A, RTEL1, RUMY1, RUSC1, RWDD4, SAAL1, SART1, SEC14L2, SEC16A, SERBP1, SETD6, SF1, SGSM3, SH2B1, SH3YL1, SIGIRR, SLC25A10, SLC25A24, SLC25A36, SLC26A11, SLC27A3, SLC35A2, SLC37A3, SLC38A10, SLC39A3, SLC4A8, SMC4, SMTN, SNRPB, SNX5, SPG7, SRA1, ST6GALNAC2, STRN4, SUGP1, SUPT20H, SYBU, TAF1A, TAF1C, TAF6, TALDO1, TARDBP, TBC1D16, TCEAL3, TCF25, TDRD3, TECR, TFPT, THRA, TIMELESS, TIMM17B, TIRAP, TM7SF3, TMBIM4, TMCO6, TMEM106A, TMEM191C, TMEM25, TMEM39A, TMEM41B, TMEM52, TMEM62, TMX2, TNIP1, TNPO2, TOM1L1, TOP3B, TPGS2, TRIQK, TSC2, TSEN54, TSLIG3C, TTC31, TTLL4, U2AF1L4, URM1, VEZT, WDR45, WDR83, WDTC1, WFS1, WRNIP1, WSB1, XRN1, YJEFN3, ZC3H13, ZDHHC16, ZGPAT, ZMYND8, ZNF106, ZNF19, ZNF195, ZNF268, ZNF286A, ZNF384, ZNF410, ZNF496, ZNF662, ZNF692, ZNF7, ZNF700, ZNF76, ZNF875, ZSCAN5A
Column: can-25-4971_table_s7_suppst7.xlsx-M453-A3SS_MATS_JC-GeneID

Genes (353): ABCA2, ABCB9, ABLIM1, ABLIM2, ACADVL, ADAM17, ADGRG1, AGPAT3, AGTPBP1, AHDC1, AKAP8L, ALG12, ANAPC15, ANKHD1, AP4E1, APLP1, APTX, ARHGEF1, ASAH1, ASNS, ATG16L2, ATG4C, ATP7B, AUP1, BAZ2A, BCAM, BEX3, BIRC5, BSCL2, BTN3A3, CACNA2D2, CAMK2D, CAMTA2, CAPRIN2, CARD8, CARS1, CASP4, CBARP, CCDC24, CCDC78, CCNL2, CCS, CDADC1, CDC27, CDC37, CDK10, CDKN3, CENPL, CENPM, CEP70, CERT1, CFAP410, CHTF18, CIZ1, CLASRP, CLMB, CLSPN, CNDP2, CNOT3, COX11, CRBN, CRYZL1, CTC1, CTDNEP1, CTNND1, CTSA, CUZD1, CYB5R1, DCAF4, DDX39B, DDX55, DEF8, DFFB, DHX29, DIS3L, DNAJC10, DOCK7, DRAP1, DTWD1, DTX2, DTX3, EFHC1, EFNA1, EHMT1, EIF2B5, ELAPOR1, ELF2, EME1, ENDOV, ENO1, ENTPD2, ENTPD6, ENTREP3, EPN2, EPS8L2, ERGIC1, ESRRA, ESYT1, EXD3, EXOSC8, FASTK, FDXR, FECH, FKBP11, FOXP4, FOXRED1, FUBP1, FUT3, FYRD1, G6PD, GIGYF2, GLI4, GLS2, GNAS, GOSR2, GPHRB, GSDMD, GUK1, HARS2, HCFC1, HM13, HMBOX1, HMGN1, HNRNPC, HNRNPH1, HNRNPUL1, HOMER2, IDH3G, IFT80, IL17RC, IL17RE, IMPA1, ING4, INTS13, INTS7, IRAK1, ISYNA1, ITGB1BP1, KAT5, KDM1B, KIF18B, KIF22, KLC1, KLHDC4, KMO, KMT2A, KRT7, L3MBTL1, LETMD1, LIPE, LLGL2, LUC7L3, LYPLA1, MAN2C1, MAP7D1, MARK2, MECR, MED24, METTL8, MFSD8, MGA, MGAT4B, MIB2, MIGA2, MLPH, MLST8, MOK, MORF4L2, MRPL37, MRPS22, MSI2, MSTO1, MTFP1, MTO1, MYO15B, NAB1, NABP1, NAGK, NAT9, NCKIPSD, NCOA1, NDUFA3, NEURL4, NFE2L1, NME3, NPAS1, NPAS2, NPEPPS, NPNT, NSD2, NUDT5, OCEL1, PABPC1L, PAM, PARPBP, PCBP4, PCMTD2, PDCD11, PDCD2, PDIA5, PDSS1, PFN2, PHTF1, PIH1D1, PILRB, PISD, PKMYT1, PKP4, PLA2G6, PLCD4, PLD3, PLEKHG2, PLEKHM2, PLXDC1, PMM1, PNPLA7, POLD1, POLD2, POLG, POMT2, POP4, PPIP5K1, PPME1, PPP1R9B, PPP6R3, PQBP1, PRMT7, PRR13, PSD4, PSMD1, PSRC1, PTBP2, PXN, QKI, RABL2B, RAD54B, RALGAPA1, RBM42, REXO5, RGL3, RHBDF1, RHBDF2, RHOT2, RHPN1, RNF25, RPL22L1, RPL9, RPLP0, RPS15, RRP7A, RTEL1, RUMY1, RUSC1, RWDD4, SAAL1, SART1, SEC14L2, SEC16A, SERBP1, SETD6, SF1, SGSM3, SH2B1, SH3YL1, SIGIRR, SLC25A10, SLC25A24, SLC25A36, SLC26A11, SLC27A3, SLC35A2, SLC37A3, SLC38A10, SLC39A3, SLC4A8, SMC4, SMTN, SNRPB, SNX5, SPG7, SRA1, ST6GALNAC2, STRN4, SUGP1, SUPT20H, SYBU, TAF1A, TAF1C, TAF6, TALDO1, TARDBP, TBC1D16, TCEAL3, TCF25, TDRD3, TECR, TFPT, THRA, TIMELESS, TIMM17B, TIRAP, TM7SF3, TMBIM4, TMCO6, TMEM106A, TMEM191C, TMEM25, TMEM39A, TMEM41B, TMEM52, TMEM62, TMX2, TNIP1, TNPO2, TOM1L1, TOP3B, TPGS2, TRIQK, TSC2, TSEN54, TSLIG3C, TTC31, TTLL4, U2AF1L4, URM1, VEZT, WDR45, WDR83, WDTC1, WFS1, WRNIP1, WSB1, XRN1, YJEFN3, ZC3H13, ZDHHC16, ZGPAT, ZMYND8, ZNF106, ZNF19, ZNF195, ZNF268, ZNF286A, ZNF384, ZNF410, ZNF496, ZNF662, ZNF692, ZNF7, ZNF700, ZNF76, ZNF875, ZSCAN5A
Column: can-25-4971_table_s7_suppst7.xlsx-M453-A3SS_MATS_JC-geneSymbol

Genes (248): AACS, ABCC12, ABCC6, ABHD11, ABHD17A, ACOX1, ACSF2, ACTL6A, ACTR10, ACTR1B, ADD1, AIRIM, ALKBH6, ALMS1, ARHGAP11A, ARIH1, ASPSCR1, ATOSA, ATP13A2, ATP6AP1, ATXN2L, AUP1, BAIAP2, BANP, BAX, BCL3, BCLAF3, BEST1, BLVRB, BRCA1, C6orf136, CABIN1, CACTIN, CARD14, CCNG1, CDK18, CDK5RAP3, CENPT, CES2, CES4A, CGRRF1, CHD3, CHEK2, CIAO3, CIZ1, CLN6, CLPX, CNDP2, CNOT6, COP1, CTDSP2, CTNND1, CUL7, CYREN, DCUN1D1, DEDD, DHPS, DHRS12, DHRS13, DMAC2L, DMAP1, DMPK, EMC4, ENSA, EPOR, ERGIC2, EXOSC2, EZH2, FAM149B1, FAXDC2, FCSK, FIP1L1, FNTA, FOXP1, GATD1, GGA2, GMPPA, GOSR1, GPR108, GTF3C2, GTF3C4, HEATR6, HECTD3, HM13, HP1BP3, HSD17B10, HSF2BP, HTT, IDH3B, IDUA, IFI6, ING4, INO80E, IP6K2, IPO4, IREB2, ITGB1, ITSN1, JPT2, KAT6B, KLHDC4, LARP7, LRRC28, LTBP4, MBD5, MECR, MGAT4B, MICALL1, MLKL, MTO1, MTRF1, NAA60, NACA, NAT9, NCDN, NCSTN, NEMP1, NFU1, NOL8, NOP56, NT5C, NTAQ1, NUBP2, NUCB2, OS9, OSBPL1A, P4HTM, PABPC4, PACRGL, PCNT, PDCD6, PFKM, PHKG2, PHRF1, PIGO, PIGT, PKMYT1, PLD3, PLK3, PLK4, PLPP5, PLRG1, PLXNB1, PMS1, PNKP, POLL, POLR2F, PPP1R37, PPP1R7, PPP1R9A, PPP4C, PPP4R3A, PRDX1, PRMT5, PROM2, PUM1, R3HDM1, RAB17, RABL3, RAD50, RAD51C, RAD52, RBCK1, RCC1, RETSAT, RHOT2, RNF146, RNF214, ROGDI, RPAIN, RPL10A, RPL35A, RPLP0, RPS15A, RPS8, SCRN2, SDR39U1, SEC16A, SEC31A, SETDB1, SGCE, SH2B1, SH3YL1, SHPRH, SLC25A1, SLC25A19, SLC25A45, SLC26A6, SLC33A1, SLC35A3, SLC39A13, SLC52A2, SLC9A6, SLU7, SMARCB1, SMC4, SMUG1, SNX11, SNX25, SREBF1, SS18, SSNA1, SSR2, ST7, STAT6, STK25, TAF6, TATDN1, TAX1BP1, TCF3, TCF7L2, TCTN1, TIA1, TMEM161B, TMEM191C, TMEM52, TMF1, TNS2, TOX4, TP53I3, TRAF4, TRAPPC4, TRAPPC6B, TRMT1, TSN, TTC19, TUBGCP4, UBE2T, UFM1, UIMC1, UQCRH, UROD, VCPKMT, VDR, VEGFA, WDR26, WDR4, WDR90, YBX2, YY1AP1, ZDHHC4, ZFAND2B, ZGPAT, ZNF202, ZNF3, ZNF649, ZNF688, ZSCAN26
Column: can-25-4971_table_s7_suppst7.xlsx-M453-A5SS_MATS_JC-GeneID; can-25-4971_table_s7_suppst7.xlsx-M453-A5SS_MATS_JC-geneSymbol

Genes (219): AAK1, ABI1, ACBD5, ACP2, ACSL1, ACTR10, ADAM22, ADAM8, ADCY6, AGBL3, AKT1, ALDH6A1, ANKRD11, ANXA2, ARHGEF11, ARHGEF9, ARIH2, ARL1, ARMC10, ARSA, ASCC2, ATOX1, BCAS1, BCL2L13, BPTF, BRD10, BSPRY, C1orf159, C2CD5, CACNA1D, CACNB3, CALU, CAMSAP2, CAMSAP3, CASK, CCDC112, CCDC150, CDK5RAP2, CENPO, CFAP20DC, CHM, CLN3, CNOT2, COG4, COL4A5, COP1, CTBP2, CTTN, CWF19L1, DEPDC5, DERL2, DGCR2, DLG1, DLGAP5, DMKN, DNAJC10, DPP8, ELMO3, ELMOD3, ENOSF1, EXOC2, EXOC7, FAM199X, FGD4, FRMD8, FUS, FXYD3, HDAC10, HEXD, HMGN1, HMGN2, HNRNPH3, HSF2BP, IDH3G, IFTAP, ITFG2, KCNMA1, KIF27, KLC1, LIMK2, LMBR1, MEF2C, MELK, METAP1, METTL8, MFSD8, MIGA1, MLPH, MPP3, MTRF1, MUC1, NAP1L4, NAPB, NAT1, NCBP3, NDUFB5, NEMF, NEURL4, NPRL3, NSDHL, NSRP1, NUCB2, NUTF2, NXPE3, OSBPL1A, OSBPL6, P4HA2, PARPBP, PDPK1, PHF20L1, PHF3, PHRF1, PIGP, PKD1, PKIB, PMF1-BGLAP, PMS2, POLL, POLM, POMT1, PPFIA1, PPIE, PPP3CB, PPP6R2, PRRG2, PRUNE1, PSPH, PTPN18, RAD51AP1, RAP1B, RBM39, RBMS2, RHCE, RIC1, RNF135, RNF38, RPS25, RPS6KC1, RSF1, S100A13, SBF1, SCAP, SEC16A, SEPTIN2, SEPTIN9, SETD5, SF1, SGCE, SHMT1, SLC22A5, SLC9A5, SMARCA2, SMC4, SNX14, SPOP, SRCAP, SS18, ST7L, STAG1, STAU2, SUMF2, SYNJ2BP-COX16, SYTL1, TANGO2, TASP1, TBC1D5, TBCD, TCEA1, TCF3, TCF7L2, TEX264, TIMM50, TIPIN, TM7SF2, TM9SF4, TMEM175, TMEM198, TMEM268, TMPO, TMX2, TNNT1, TNRC18, TPTE2, TRAPPC11, TRIM3, TRMT11, TSLIG3C, TSPAN14, TTC1, TTC13, TTC23, TTC3, UBAP1, UBE3A, UCHL3, UFM1, ULK3, UQCC1, USP33, VCAN, VPS28, WDR26, WDR27, WDR45, ZCWPW1, ZDHHC11, ZDHHC4, ZFYVE16, ZFYVE27, ZGRF1, ZKSCAN8, ZNF133, ZNF227, ZNF346, ZNF410, ZNF573, ZNF664, ZNG1F, ZSCAN25
Column: can-25-4971_table_s7_suppst7.xlsx-M453-MXE_MATS_JC-GeneID

Paper: PMC13669733 (part 1 of 16)
